Paper: PMC12159956
Source: Rummagene, which extracts columns of genes from supplementary tables. Genes are given as human symbols even where the study used another organism, and not in the table's order.

Column: mmc1.xlsx-TableS-2_PCA_loadings-Unnamed_1
Genes (18): ACVRL1, CCL11, CD6, CRP, CXCL10, CXCL11, CXCL9, GZMA, HGF, IL6, LTA, MSTN, OSM, S100A12, SIGLEC1, TGFA, TNFSF14, VEGFA
